Source: Rummagene, which extracts columns of genes from supplementary tables. Genes are given as human symbols even where the study used another organism, and not in the table's order.

Genes (5): RXRA CYP27B1 VDR RXRB CYP24A1
Column: v1.xml-Table_3-Gene

Paper: PMC3589750
